Gene lists read by software from the paper's tables and supplementary files (Rummagene). Names were converted to human gene symbols, whatever the organism studied; row order is not kept.

Genes (20): AGO1 AGO2 AGO3 BLM CDK10 CDK2 CDK4 MCM2 MCM3 MCM4 MCM5 MCM6 MCM7 MCM8 MCM9 PLK1 PLK4 RECQL4 RECQL5 WRN
Column: 1471-2148-9-78.nxml--I_Meiosis-related_Genes
Caption: these genes into two categories: I Meiosis-related genes and II) Meiosis-specific genes (see Table **2**)  Summary of the presence, absence and number of copies of annotated meiotic genes in Daphnia pulexGeneSMC1SMC2SMC3SMC41SMC6RAD21REC8Stromal AntigenB) Interhomolog Recombination ProteinsSPO11MND1HOP2RAD54RAD54BRAD51DMC1RAD51CRAD51DXRCC2XRCC3C) Mismatch Repair ProteinsMSH2MSH3MSH4MSH5MSH6MLH1MLH2MLH3PMS1

Genes (26): ATRX DMC1 MLH1 MLH3 MND1 MSH2 MSH3 MSH4 MSH5 MSH6 PMS1 PSMC3IP RAD21 RAD51 RAD51C RAD51D RAD54B REC8 SMC1A SMC2 SMC3 SMC4 SMC6 SPO11 XRCC2 XRCC3
Column: 1471-2148-9-78.nxml--Unnamed_3

Paper: PMC2680839
